Paper: PMC7248273
Gene lists read by software from the paper's tables and supplementary files (Rummagene). Names were converted to human gene symbols, whatever the organism studied; row order is not kept.

Column: fgene-11-00437.nxml--Gene_name
Caption: the top 12 genes based on a suggestive threshold of 5 × 10–5 in **Table 3**  List of top genes and the p-values with different methods in the Alzheimer Disease Neuroimaging Initiative studyTMEM26-AS1TPRG1-AS2ST3GAL4LMNTD1OR4F5MIR6723RBM45ADAMTS7P1SNORA30TLR4C5orf46UPK1B
Genes (7): ST3GAL4 OR4F5 LMNTD1 UPK1B RBM45 TLR4 C5orf46
